Paper: PMC10985230
Gene lists read by software from the paper's tables and supplementary files (Rummagene). Names were converted to human gene symbols, whatever the organism studied; row order is not kept.

Column: mmc3.csv--Marker_gene
Genes (777): AASDHPPT, ABCC2, ABCD3, ABCD4, ABHD12, ABLIM1, ACADM, ACAT1, ACIN1, ACKR2, ACKR3, ACOT9, ACOX3, ACSF2, ACSL1, ACTB, ACTG1, ACTN1, ACTN4, ADIRF, ADRM1, AFF1, AFG3L2, AGK, AHNAK, AHNAK2, AIFM1, AKAP1, AKAP12, AKAP8, AKR1C2, ALCAM, ALDH1B1, ALDH1L2, ALDH3A1, ALDH3A2, ALDH7A1, ANAPC4, ANGPTL4, ANKRD2, ANXA1, ANXA5, ANXA7, AP5Z1, APMAP, APRT, ARGLU1, ARHGAP29, ARHGAP35, ARHGAP45, ARK2N, ASAH1, ASAP1, ASS1, ATF3, ATM, ATP1A1, ATP1B1, ATP1B3, ATP2C1, ATP5F1A, ATP5F1B, ATP5F1C, ATP5IF1, ATP5ME, ATP5MF, ATP5PB, ATP5PD, ATP5PO, ATXN10, AXIN1, AZGP1, BANF1, BASP1, BAZ1B, BCL2L13, BIRC5, BIRC6, BLMH, BLOC1S1, BLVRB, BMS1, BOLA1, C1QBP, C1orf174, C22orf39, C2CD3, C2orf69, CA12, CA2, CALD1, CALR, CALU, CANX, CAPN1, CARS2, CASP4, CASP7, CAV1, CAV2, CAVIN1, CAVIN2, CBX1, CCAR1, CCDC107, CCDC51, CCDC80, CCDC9B, CCN2, CCT2, CD109, CD14, CD151, CD44, CD55, CD63, CD82, CD9, CDCA8, CDH13, CDH2, CDK2, CEBPB, CENPA, CENPF, CEP120, CEP135, CEP41, CFL1, CHCHD3, CHD6, CIAO2B, CISD1, CKAP4, CKAP5, CLCA2, CLMN, CNTROB, COL17A1, COLGALT1, COQ9, COX11, COX4I1, COX6C, COX7C, COXFA4, CPD, CPNE3, CPOX, CPT2, CRABP2, CREG1, CROCC, CSRP2, CST3, CSTA, CTIF, CTSC, CXCL16, CYC1, DAZAP1, DBN1, DCPH1, DCTN6, DDB1, DDX17, DDX20, DDX23, DDX50, DDX52, DDX60L, DENND2B, DKC1, DLD, DLG5, DMKN, DNAJB14, DNAJB4, DNAJC10, DNAJC11, DNAJC19, DOLPP1, DRAP1, DSC3, DSG2, DST, DUT, E4F1, EBP, ECH1, ECHS1, EDEM1, EEA1, EEF1B2, EEF1G, EGFR, EIF2B2, EIF3A, EIF3E, EIF3F, EIF3H, EIF3K, EIF3L, EIF4B, ELOVL5, ENO1, EPHA4, ERCC1, ETFA, ETFDH, ETFRF1, EVI5L, EWSR1, EZR, FAF2, FAHD1, FAM193A, FAM89B, FAN1, FAP, FARP1, FASN, FBL, FBXO31, FDX1, FGFBP1, FH, FKBP1A, FKBP2, FKBP9, FLNA, FLRT3, FMNL2, FN1, FN3KRP, FOSB, FSAF1, FSCN1, FSTL1, FUBP3, FXR1, FXYD3, G6PC3, GADD45GIP1, GALK2, GJB3, GLIPR2, GLUL, GM2A, GOLGB1, GPC1, GPI, GPR137, GRPEL1, GSR, GSTP1, H1-10, H2AX, HADH, HADHA, HADHB, HAT1, HDGFL3, HEATR1, HEG1, HELZ, HIBCH, HK1, HMGA1, HMGN3, HMGN4, HNRNPA2B1, HNRNPAB, HNRNPC, HNRNPH3, HNRNPM, HNRNPR, HRCT1, HSP90B1, HSPA4, HSPA9, HSPB1, HSPD1, HSPE1, HTRA1, HYOU1, IDH1, IDH2, IDH3A, IFI16, IFIT1, IGF2BP3, IGFBP6, IGFBP7, IGFL1, IKBIP, IL6R, IMMT, IMPDH2, INAVA, INO80D, IRF2BPL, IRS2, ISG15, ITGA6, ITGAV, ITGB4, JMJD6, KANK2, KCMF1, KCNIP3, KHNYN, KIAA1217, KIF14, KLF5, KLHDC2, KMT2C, KMT2D, KPNB1, KRIT1, KRT10, KRT14, KRT15, KRT17, KRT18, KRT5, KRT6A, KRT7, KRT8, LAD1, LAMA3, LAMB1, LAMB3, LCN2, LDHB, LDLRAD3, LEMD2, LETM1, LETMD1, LGALS1, LIMA1, LMAN1, LMNA, LMNB2, LPIN1, LRPPRC, LTBP3, LUC7L3, LYAR, LYST, MAEA, MAGED1, MAN2B1, MAOA, MCAM, MCM6, MDC1, MDH2, MGST3, MIA3, MICOS10, MICU1, MIF, MINDY2, MIOS, MLLT1, MME, MON1B, MPC2, MRPL12, MRPL41, MRPL52, MRPL58, MSH3, MSLN, MT1E, MTIF2, MTMR3, MTSS1, MUC1, MUC16, MYBBP1A, MYCBP2, MYL6, MYO5A, NACA, NCOR1, NCSTN, NDEL1, NDRG1, NDUFA10, NDUFA13, NDUFA2, NDUFA8, NDUFAF2, NDUFB2, NDUFB6, NDUFB7, NDUFB9, NDUFS3, NDUFS4, NDUFS5, NDUFS6, NDUFV2, NEBL, NEK9, NEXN, NFATC2IP, NFX1, NIPSNAP2, NME1, NNMT, NNT, NOC3L, NOLC1, NOP10, NOP14, NOP2, NOTCH1, NPC2, NPM1, NRCAM, NSD2, NT5C, NT5C2, NUBP1, NUCB1, NUCLEOLIN, NUMA1, NUP153, NUP93, NUPR1, NUSAP1, OCIAD2, OGDH, OGFRL1, OSBPL1A, OSBPL9, OTUD7B, P4HB, PACS2, PADI2, PAICS, PALMD, PAN2, PARK7, PARP1, PBXIP1, PCK2, PDCD11, PDCD4, PDHX, PDLIM4, PDLIM7, PERP, PFDN2, PFKP, PFN1, PGRMC1, PHB1, PHB2, PHF23, PHF5A, PHLDA1, PI3, PI4K2A, PITHD1, PKP2, PNN, PODXL, POLD3, POLDIP2, PPA1, PPIB, PPIG, PPL, PPP1R16A, PPP1R18, PRDX1, PRDX5, PRDX6, PRELID1, PRNP, PRODH, PROM2, PRPF40A, PRPF6, PRPF8, PRUNE1, PSCA, PSMB1, PSMB3, PSME1, PTGES, PTPRF, PTPRK, PUM1, PWP2, PXDC1, PXDN, RAB1A, RAB3IP, RACK1, RAD50, RAI14, RALGPS2, RANBP2, RBAK, RBM25, RBM28, RBMX, RCBTB1, RCN1, RCN2, RDH16, REL, RHBDF1, RIN1, RIOX2, RNF20, RNF26, RPL10, RPL10A, RPL11, RPL12, RPL13, RPL14, RPL15, RPL18, RPL18A, RPL19, RPL22L1, RPL23A, RPL24, RPL26, RPL27, RPL29, RPL3, RPL31, RPL32, RPL37, RPL38, RPL4, RPL5, RPL6, RPL7, RPL7A, RPL8, RPLP1, RPS11, RPS12, RPS13, RPS14, RPS15, RPS15A, RPS16, RPS18, RPS19, RPS2, RPS21, RPS23, RPS24, RPS25, RPS27A, RPS27L, RPS28, RPS3, RPS3A, RPS4X, RPS5, RPS6, RPS6KA4, RPS7, RPS8, RPS9, RPSA, RRAGB, RRP1, RRP12, RRP15, RSBN1L, RSL1D1, RXYLT1, S100A11, S100A13, S100A14, S100A2, S100A4, S100A6, S100A8, S100A9, SAA1, SAFB, SAP18, SCAMP1, SCAMP3, SCD, SCMH1, SCO1, SCP2, SCRIB, SDC1, SDC4, SDCBP, SDHA, SDHAF2, SEC61B, SEC61G, SECISBP2L, SELENBP1, SEMA3F, SENP2, SENP5, SEPTIN6, SERPINE1, SERPINE2, SERPINH1, SETD1B, SF3A1, SFPQ, SFRP1, SFXN1, SHARPIN, SHPRH, SIRT2, SLBP, SLC16A7, SLC20A1, SLC25A11, SLC25A12, SLC25A24, SLC25A5, SLC25A6, SLC2A1, SLC33A2, SLC35E2B, SLC39A3, SLC39A8, SLC39A9, SLC3A2, SLC43A3, SLC46A3, SLIRP, SLPI, SLTM, SMC3, SMG7, SNAPIN, SNRPC, SNRPD2, SNRPF, SOD2, SOWAHC, SOX4, SPG7, SPIRE1, SPTAN1, SPTBN1, SRD5A1, SREK1IP1, SRGAP2, SRP14, SRRM2, SRSF1, SRSF4, SRSF7, SSH2, SSR3, STOM, STON2, STT3B, SUCLG2, SUDS3, SUGCT, SUPT16H, SUPT5H, SUPV3L1, SYNE2, TAGLN, TAGLN2, TBCB, TCERG1, TCOF1, TDRP, TFAM, TFDP1, TGFBR3, TGM1, TGM2, THOC2, THOC5, TIMM44, TIMM50, TIMP1, TIMP3, TKT, TM4SF1, TMBIM6, TMEM139, TMEM14C, TMEM214, TMEM33, TMOD3, TMSB10, TMSB4X, TMT1A, TNPO2, TOMM40, TOMM70, TOP1, TOP2A, TOPORS, TOR1AIP2, TPM1, TPM2, TPM3, TPM4, TPR, TPST1, TRAP1, TRIM29, TRIM33, TRMT112, TSPO, TTPAL, TUSC1, TXN, TXNRD2, U2SURP, UBE2J2, UBE3B, UBL5, UBL7, UBLCP1, UBP1, UBXN4, ULK1, UNC5B, UQCC2, UQCR10, UQCRC1, UQCRC2, UQCRQ, URI1, USP25, USP4, UTP14A, UTP20, VAMP2, VAPB, VDAC1, VDAC2, VDAC3, VGLL3, VIM, VKORC1, VWA8, WAPL, XIAP, XPC, YBX1, YME1L1, ZBTB2, ZC3H18, ZC3HAV1, ZC3HC1, ZCCHC9, ZFP36, ZHX1, ZMAT2, ZNF197, ZNF236, ZNF28, ZNF451, ZNFX1, ZNHIT1, ZNHIT3
